Source: Rummagene, which extracts columns of genes from supplementary tables. Genes are given as human symbols even where the study used another organism, and not in the table's order.

Genes (24): GNAO1, CACNA1A, KCNMA1, SLC2A1, DLAT, TBC1D24, SCN8A, GLDC, ATP1A2, DEPDC5, SLC20A2, PRRT2, ECHS1, PDHA1, FGF14, ATP1A3, CHRNA4, ADCY5, PNKD, PRKN, GCH1, RHOBTB2, PDE2A, PDHX
Column: fneur-12-659064.nxml--Gene_most_common_in_bold
Caption: disorders (12). For example, episodic ataxia type 1 is now referred to as PxMD-KCNA1. **Table 2**  Predominant episodic ataxia genesFGF14PRRT2ATP1A3CACNA1ACACNB4KCNA1KCNA2SLC1A3NALCNSLC2A1BCKD complexDARS2PDHA1PDHXDLATUBR4Gene unknownCEP290KCND3TTBK2TGM6

Genes (19): PDHA1, SLC2A1, DLAT, TGM6, PDHX, ATP1A3, KCNA2, NALCN, UBR4, TTBK2, SLC1A3, DARS2, KCNA1, KCND3, CACNA1A, CACNB4, FGF14, CEP290, PRRT2
Column: fneur-12-659064.nxml--Gene

Paper: PMC8232056
